Paper: PMC11848503
Gene lists read by software from the paper's tables and supplementary files (Rummagene). Names were converted to human gene symbols, whatever the organism studied; row order is not kept.

Column: mmc4.xlsx-Table_S3-Protein_gene-centric
Genes (652): AGR2, PHIP, EIF2S3, PKP2, PHKA1, RPF1, PRCP, CAPNS2, ITGB5, INTS4, MKI67, SHMT1, CASP9, GNG5, AMPD3, KDM1A, SLC33A1, RER1, RAB7A, AKR7A3, RTN4, TADA2A, SLC7A1, CCDC88A, SEPTIN10, XPO7, POLR3D, TMEM214, PROM2, CNP, SLC44A2, STT3A, RFT1, ATXN2L, RBM26, GBP1, SOAT1, ZNF143, ZDHHC13, MYBBP1A, LPCAT1, RSAD1, THOC2, RALB, ZBTB35, SCARB2, CHMP1B, CEP85, KIF11, AS3MT, MTHFR, INPP5A, RHOG, CCNB1, MIEN1, NOC2L, GYS2, PTP4A2, TRIM32, HGD, RPL29, DNAJA4, VEZF1, MEIOC, CD274, CT83, RPE, RPL18A, LDAF1, GAS2, INF2, CCT6A, GALNT3, RPL21, HSD17B4, PYGM, RBMX, NCAPG2, SUZ12, SNU13, ZNF484, RABGAP1, MKLN1, CNBP, UQCC5, EMG1, C5orf22, CCT7, PTPN3, RAB17, ANO6, RAB18, RAB5IF, TBL1XR1, ANAPC4, RAB11A, RPA2, GRM1, ATAD2B, RAB8B, HLA-F, HPGD, XRCC6, BLM, ERCC3, RPN2, RAP2B, TRMT5, FKBP9, ARMC6, ULK3, MLKL, SRSF4, RDH14, KARS1, UHRF1, UFSP2, SYNGR2, NR3C1, ARIH2, PREPL, VPS41, PRIM1, CHAC2, MED23, MYO1B, BAG4, SLC12A2, DNAJC13, RAB28, TSLIG3C, RHEB, TMEM192, SEPHS2, RAB10, TBC1D2B, EIF3M, S100A9, ELF3, UBR7, P2RX4, DPH1, S100A10, POLR1B, ECD, RIN1, RPL6, RNF14, CD47, WDR11, DPP9, WASHC4, PRPF8, FAM50A, TBCD, ELFN2, DNAJA1, TM9SF4, DCPS, POMK, RHOA, ITGB1, USP9Y, RAB25, VANGL1, KPNA1, TRIM27, INTS11, PLRG1, RFX8, ACTN4, FGD3, PITRM1, KLHDC4, WDTC1, SLC35A2, ARID2, ZNF217, RIF1, SF3A3, TOR1A, KATNAL2, NFIC, H1-3, TARS1, CDKN2AIP, EIF3L, ZC3HAV1, GAREM1, MOV10, DUT, DHX32, SNIP1, FANCI, SLC16A4, RAB30, RRP9, UBR2, DTD1, G6PD, NUP188, FOCAD, FUCA1, NBEAL1, DIPK2A, SURF1, CHM, DPY19L1, NQO1, MARCHF6, SRSF5, CABIN1, GCN1, NOP2, SERPINB3, DNAJC5, FANCG, GOLM2, PRICKLE2, PSMB10, DIMT1, CDC42, MTM1, PPP5C, H1-2, EIF4B, NRAS, ACAA2, MACC1, SF3B2, RPL30, RAB34, TRAM1, CNOT3, PIK3R4, PHKB, DDB1, SLC16A1, OGFOD1, HSPA8, SRP68, HPF1, RPS23, PVR, B2M, RRAS2, KRAS, KLHL36, RAP2A, PHKA2, MALT1, PEBP1, PUM2, CRYBG1, SRP14, PEX3, BROX, NIT1, URB1, TKTL2, IRS2, MARCKSL1, OSMR, UBAP2, ARHGAP17, MLLT1, RAB35, SUPT16H, KNL1, KRT15, SETD3, MYH11, WDFY3, RBPJ, PHB2, EPB41L1, POLR2I, NDC1, NEK9, KIF18A, URB2, MCM5, ALG3, GALNT6, PIK3CA, SRGAP2, ASF1A, MYO1D, NVL, UNC93B1, TCF3, TDP1, NOC3L, FOXRED1, RIC1, GOPC, ALDH9A1, FBXO21, NPC1, HNRNPAB, AIMP2, GTPBP4, NT5DC2, KIF20A, MPDU1, RAP1B, HSPA6, RPL27, UGP2, TMEM165, CDCP1, STIP1, TPM2, RAB11B, DNMT1, DPF1, HSP90AB1, RAB9A, RPS7, PARP9, SLC30A5, HACD4, STAG2, DDX27, HMGA1, NUCB2, TRMT61A, CCT3, CDC40, TOP2A, MYADM, ATRN, CENPE, ADSS1, RAP2C, SAV1, USP48, RAB14, ARFGAP2, GUF1, LRPPRC, CDK1, STT3B, RAB1B, SUPV3L1, RPIA, HSPH1, WNK2, HSD17B10, DNM3, NAP1L4, GFM2, ALDH1L1, XRCC4, MTHFD1L, RALA, ARPC1B, PALM, ERAP1, RBBP5, TMUB2, APLF, VKORC1L1, LMNB2, CP, SLC5A6, GBE1, SLC37A4, CPT1A, MT-ND2, SIL1, CHD8, YTHDF2, PRICKLE3, ATAD5, BTF3, UBE2L3, SP3, LSM4, USP8, PRC1, ALDH1A1, SMC1A, BRD7, TOP1, TPX2, AP3M1, CC2D1A, ENDOD1, PTCD3, SLC25A6, NUP93, PHF10, POLR1E, POLR3A, ATG7, SRCIN1, CD151, ACSL1, SLC9D1, TM9SF2, SLC75A1, SACK1F, MGST3, TUBB2A, DPCD, TMEM161B, NUDCD1, MAP1A, MYO1G, SMAD2, SRSF10, PRMT6, GOLM1, CNPY3, ANO10, NCLN, CKAP2, GALNT7, PLPP2, RPL15, PCCA, CARNMT1, KMT5A, CHD1, AKR1C3, PSMB7, SERBP1, RRP12, ARHGEF7, SF3B1, DDX54, BLTP3B, DNAJC8, KDM2A, PEX11B, POLA1, CCDC47, CSTF3, ATG9A, GOLIM4, YKT6, LAMP2, SNX17, SENP2, YTHDF3, RTN1, MAL2, TENT4B, CENPF, MARCHF5, PYCR2, NFXL1, LRWD1, AKAP7, RANBP6, SEPTIN3, EHBP1L1, CD9, ORC4, PANX1, ADPRHL1, DDX3X, DNM2, IPO7, SCRN2, GTF3C3, DNAJA2, HACD3, CWF19L2, XPR1, CIP2A, PDK2, UBL3, AFDN, ZNF280C, RPL37A, CD63, CSE1L, CTNNA2, ERBIN, CROCC, DDX10, PITPNM1, AGO2, FRYL, RPL9, HM13, SPAG5, PTP4A1, PC, PSIP1, GPBP1L1, RPS27, RHOB, STON2, INPP5K, ERC1, ENO3, STAT5B, EP300, LTA4H, SEH1L, PPP2R1A, NCAPD3, GAN, NUP85, FAM169A, MAPKAPK3, SCIN, TEX10, WFS1, ACTN1, SCAMP2, NCAPG, TEAD1, ATG16L1, PRXL2A, KIF4A, SLC25A25, RARS1, GAA, ZNF628, GSTCD, YIF1A, NPLOC4, SDHC, NMT1, ZMPSTE24, DDX20, RAB37, RAB1A, EXOC5, VPS13C, STAG1, GDAP1, HEATR1, HEATR6, GINS4, HMGB2, ECI2, ALG11, HJURP, SNRPE, RASSF7, HNRNPD, CAND1, SURF2, RAB6A, ADGRG6, NF1, RAB8A, RPL24, NACA, CNPY4, CDS2, H1-5, OSBPL6, CSNK1A1, TIMM9, TMX2, FBXL20, RNF40, RCOR3, IFRD2, HSP90AA1, PDS5A, PFKP, COX5A, APOC3, CD276, PMPCB, ACBD6, WDHD1, MRPS35, SMC1B, DOP1B, SLC16A3, SEC23B, DDX51, NCOA7, RNASEL, ETNPPL, RAB15, SCAMP4, INTS14, FASTKD5, ATG4B, HMMR, CERS1, ANKRD27, NUCKS1, SPCS1, FLII, TUBB4B, NAP1L1, GPN1, PARP12, NDUFB11, HAUS3, APOA1, SLC7A5, GATAD2A, TMBIM6, PNPLA8, DNAJC1, ZNF609, LMNB1, LRRFIP1, INTS5, ELP3, AGTRAP, ATL3, ENTPD6, HYOU1, RNF123, SRBD1, UBR3, REPS1, BAZ2A, OSGEPL1, DBI, BCS1L, ZYG11B, PEX19, SET, IFI30, PTTG1IP, H6PD, EHBP1, POP1, CERS2, DHX16, MGAT2, IFITM3, KIF1B, CALR, RRBP1, RPN1, B3GALT6, HRAS, CDC23, KTN1, BCAS2, SNRPD1, VIRMA, NEMP1, ANLN, RUFY1, ALB, GPI, LMO7
